Paper: PMC8546104
Source: Rummagene, which extracts columns of genes from supplementary tables. Genes are given as human symbols even where the study used another organism, and not in the table's order.

Column: Table_2.xlsx-mutation_summary-GENE
Caption: the two BRAF-wildtype SSLs harbored a hotspot KRAS Q61K mutation ( Figure 2 and **Supplementary Table 2**)  Somatic single nucleotide variants (SNVs) and insertion/deletions (indels) identified in our cohort  Click here for additional data file
Genes (25): ARID1A BRAF BRCA1 CDK12 CDKN1B CDKN2B CTNNB1 ERBB3 FANCA KIT KRAS MLH1 MSH2 MSH6 NF1 NOTCH1 NRAS PIK3CA POLE RAD51D RNF43 SMAD4 TERT TP53 TSC2
